Paper: PMC3436760
Gene lists read by software from the paper's tables and supplementary files (Rummagene). Names were converted to human gene symbols, whatever the organism studied; row order is not kept.

Column: pone.0044700.s009.xlsx-Table_S6-Primers-Unnamed_1
Caption: **Table S6**  List of primer sets used for quantitative-real time polymerase chain reaction (qRT-PCR) analysis. Format: xls Size: 12KB; This file can be viewed with: Microsoft Excel.(XLSX)  Click here for additional data file
Genes (16): APOE, CLIC2, DDIT3, FN1, GFRA2, HSPA1A, IFI16, IGF1R, LOXL1, MAP2K4, PTPRC, SELENBP1, SLC16A3, SNCA, SYNJ2, VEGFA
